Paper: PMC12876866
Gene lists read by software from the paper's tables and supplementary files (Rummagene). Names were converted to human gene symbols, whatever the organism studied; row order is not kept.

Column: 42003_2025_9455_MOESM5_ESM.xlsx-Figure_2B-Gene; 42003_2025_9455_MOESM6_ESM.xlsx-sup_fig_4a-HDAC; 42003_2025_9455_MOESM8_ESM.csv--Unnamed_1
Genes (10): HDAC1, HDAC10, HDAC2, HDAC3, HDAC4, HDAC5, HDAC6, HDAC7, HDAC8, HDAC9

Column: 42003_2025_9455_MOESM5_ESM.xlsx-Figure_2D-Gene
Genes (7): ARID1B, ASF1B, BRD7, PHF10, PHF19, PHF20, PHF23

Column: 42003_2025_9455_MOESM5_ESM.xlsx-Figure_2E-Gene
Genes (15): CCN2, CCND3, CRYM, DACT3, DHRS2, LTBR, MICA, MLF1, NEU1, NR4A1, OASL, PLAU, SERPINI1, SYT11, TPRG1L

Column: 42003_2025_9455_MOESM5_ESM.xlsx-Figure_2F-Gene
Genes (6): FOS, HDAC5, HDAC7, HDAC9, JUN, JUNB

Column: 42003_2025_9455_MOESM5_ESM.xlsx-Figure_3C-Gene
Genes (14): CBX3, EHMT1, EHMT2, HDAC1, HDAC2, L3MBTL2, MAX, MGA, RING1, RYBP, TGIF2LX, TRPS1, WDR5, ZMYM3

Column: 42003_2025_9455_MOESM5_ESM.xlsx-Figure_4E-Gene
Genes (11): FUCA1, HDAC5, HDAC7, HDAC9, MARK2, MICALL1, SRC, YWHAB, YWHAG, YWHAH, YWHAZ

Column: 42003_2025_9455_MOESM5_ESM.xlsx-Figure_4F-Kinase_Gene
Genes (33): AKT1, ARAF, ATM, BRAF, CDK1, CDK2, CDK3, CDK5, CHEK1, CSNK2A1, HIPK2, JAK2, MAP2K1, MAPK1, MAPK11, MAPK13, MAPK14, MAPK9, MAPKAPK2, MARK2, PAK1, PRKAA2, PRKACA, PRKCE, PRKCI, PRKD1, PRKG1, RAF1, RET, ROCK1, RPS6KA1, RPS6KA3, SGK1

Column: 42003_2025_9455_MOESM5_ESM.xlsx-Figure_5C-Gene
Genes (13): CCNA2, CCND3, CDK4, CDK6, CDKN1A, HDAC5, HDAC7, HDAC9, PAK4, YWHAB, YWHAG, YWHAH, YWHAZ

Column: 42003_2025_9455_MOESM6_ESM.xlsx-sup_fig_2c-Gene
Genes (16): H1-0, H1-10, H1-2, H1-3, H1-4, H1-5, H1-6, H2AC21, H2AC4, H2AX, H2AZ2, H2BC18, H2BC26, H3-3A, H3C15, H4C1
